Paper: PMC9788197
Source: Rummagene, which extracts columns of genes from supplementary tables. Genes are given as human symbols even where the study used another organism, and not in the table's order.

Column: SJI-96-e13214-s001.docx-0-1
Caption: USA. Purity of isolated cells (CD3 + CD4 + CD25‐FoxP3‐) ranged between 90‐98% (Figure **S1**)  Appendix S1  Click here for additional data file
Genes (8): UBE2N, TRAF6, TLR9, TRAF3, NR2C2, MYD88, IRAK1, IRAK4

Column: SJI-96-e13214-s001.docx-0-2
Caption: USA. Purity of isolated cells (CD3 + CD4 + CD25‐FoxP3‐) ranged between 90‐98% (Figure **S1**)  Appendix S1  Click here for additional data file
Genes (7): IKBKE, TAB1, IKBKB, TAB2, MAPK8IP3, MAP2K7, MAP2K4

Column: SJI-96-e13214-s001.docx-0-3
Caption: USA. Purity of isolated cells (CD3 + CD4 + CD25‐FoxP3‐) ranged between 90‐98% (Figure **S1**)  Appendix S1  Click here for additional data file
Genes (8): RELA, GAPDH, NFKB1, CREB1, IRF3, TBK1, IRF7, TANK

Column: SJI-96-e13214-s001.docx-1-Gene
Caption: USA. Purity of isolated cells (CD3 + CD4 + CD25‐FoxP3‐) ranged between 90‐98% (Figure **S1**)  Appendix S1  Click here for additional data file
Genes (7): IRAK1, GAPDH, TLR9, IRF7, TRAF6, IRAK4, TRAF3
